Paper: PMC3593143
Gene lists read by software from the paper's tables and supplementary files (Rummagene). Names were converted to human gene symbols, whatever the organism studied; row order is not kept.

Column: v1.xml-TABLE_I-Associated_genes
Genes (5): MUC7 EGFR EGR1 FAM13A IL12B
